Paper: PMC10104878 (part 72 of 99)
Source: Rummagene, which extracts columns of genes from supplementary tables. Genes are given as human symbols even where the study used another organism, and not in the table's order.

Column: 41419_2023_5788_MOESM3_ESM.txt--Unnamed_492
Caption: on five independent GBM expression datasets for all the human TFs [33] (Supplementary Table **S2**)  Supplementary Table S2
Genes (221): TGFB2 PDCD2 TOMM70 UCN3 SV2C ME2 MAP6 USP19 NUFIP1 SH2D2A ZAP70 HOXB5 PPP1R2 G0S2 FZD5 VWA7 TMPRSS4 AKAP7 ACHE MUC5AC PTOV1 SLA2 RALGPS1 XKR8 OR10C1 KLHL9 GSAP KRIT1 ITPRIPL2 LIPE ZNF107 HEG1 RAB33A SRI ZNF559 CDK13 MMP25 CALY KCNJ12 U2AF1 ZGPAT SLC17A4 HMGB3 ARTN RANBP3 PIEZO1 NPC1L1 PIP LYZL6 ARMC5 SH2D1A ZNF711 SLC28A1 MST1R MAP1A GPN3 H1-7 SPIRE2 DDR1 LCK TNNT1 SYNGR4 KIAA0232 PPP1R13L TIAM2 MED12 TULP2 PCP2 FSHR SLC26A1 ZFP64 CA10 HNF1B TMOD3 USHBP1 WDR72 OOSP2 KIF12 SPSB3 FHIP1A CACNB4 SLC34A1 NMUR2 DROSHA B3GAT3 FRS2 DNAAF8 TMEM214 SLC15A3 SERPINA6 LMAN1L GPR20 SPMIP8 UQCRH PLK3 DSC1 NEURL1 INF2 TMEM161B HMGCS2 PPIP5K2 NR0B2 BTBD1 AMHR2 TNS1 TES ATP2B3 LHX5 PCK2 GCC2 SDHC RUSF1 HSD3B1 MAS1 SACK1F SERPINA2 ABCB11 ADAMTS2 MAP2K7 THOC6 CSNK1D CASR TRMT61A COA5 NNMT CDC42 KNTC1 ARHGAP4 CYP2E1 MAU2 EPHA3 PAIP2B REG1B BARHL1 NUTM1 BFSP2 DLGAP1 LPAR2 NECAB2 CYBB INTS5 CFAP46 STRA6 EPSTI1 PVR MAP1B OLFML3 SRMS ATF5 KCNC3 RAB38 TMPRSS2 PGLYRP4 VIM SERP1 MAB21L2 WNT2 TMPRSS6 THRA TNXB MPHOSPH9 FXR2 SLC6A13 APBA1 PRKCI LYL1 SLC1A7 ECI1 NKD1 TMBIM4 KCNG1 MNX1 ZNF311 CPN2 GIPR MBTPS2 TFR2 MED17 SEMA4G RBMXL2 VIL1 FGD2 KAT8 CSH1 XPNPEP2 CABP4 RXFP3 SLC68A1 ZNF207 UROC1 ADRA1D SLC52A3 TSNARE1 IFT27 NRG2 PRMT2IP TTC3 AKAP4 POU2F3 TMEM179B PRSS22 CLDN18 MSR1 MYBPC2 RIPK4 SIRPG BMP1 SLC75A1 KCNQ5 GRM8 TJP3 HUNK FUZ AHCYL1 ADRA2B DIP2C CD6 DESI2 MYLK3 DBP POLR2A

Column: 41419_2023_5788_MOESM3_ESM.txt--Unnamed_493
Caption: on five independent GBM expression datasets for all the human TFs [33] (Supplementary Table **S2**)  Supplementary Table S2
Genes (216): DCSTAMP PHF3 UCKL1 SFI1 TGFBI SLC22A9 CAMKV ESD CD79B ATN1 NFKBIB ANGPT4 UCN3 GASK1B MAGEA8 MS4A15 FAM163A JPH4 KIF25 FASTKD2 TSPAN4 TINCR ZNF10 PPP2R5E LTBP4 TANK MYBPC3 CRHR1 HMHB1 SLC4A1 C9orf50 COL13A1 NECTIN1 RHD CD58 PCNT DYDC2 NAE1 CHRNB2 ACRV1 TMPRSS13 TAX1BP1 AGAP2 CST2 NCOR2 EXOC7 CNN3 PSD2 RNF138 PERM1 PUM3 PLCXD1 PPP1R2C UBE2C MICU3 LIPE KIRREL2 SLC7A4 RBPJ ZNF467 PLXND1 GABRQ MAPT PHYHIP KCNC3 NR1I2 RAB3GAP1 MC4R GNAI1 MAN1A1 HMOX1 CA12 SEMA6A XYLB PRTN3 TENT5B ELOA SERPINB13 SMAD6 ORC1 KCNJ13 CHRNA4 C8orf74 SLAMF8 ZNF460 CHMP7 TNFSF11 HIC2 ZSWIM9 LGALS3BP RPGRIP1 ZNF263 SH2D3A MYO1F ADAMTSL3 RHBG GPR50 TNFSF13 PRDM11 CCDC8 TTYH2 ZNF567 IRS4 SCAPER FOSL2 C16orf82 CACNA1B NIPAL2 CFAP100 AURKC C22orf31 XCL1 WDR55 GSG1 C3orf70 UBOX5 TMEM102 CHRM4 CADM1 BIN3 SLIT1 ANO2 SHBG LCN2 AGRN TMPRSS4 TRIM29 FBXW10B MPG GABRB2 FGA NTN5 ADCY2 HNF4G APCS FRMD8 GAPDHS TGM4 PPP1R13B DENND3 SERPINA4 CCDC134 SIGLEC8 DLK2 XPNPEP1 PKHD1 FASN SAFB2 LGALSL SPAG9 MTMR8 MINK1 LY6D GDF15 VIPR1 SOX13 UNC45A JRK LONP1 SNRK TP53TG5 DPF1 LHX1 EHD2 KCNT1 ZNF607 POU3F1 RNF13 CAPZB SLC30A2 EXOC3L4 TSPAN32 REXO2 PKLR HAO2 SPAG7 SOS2 RPS8 SLC6A3 CSMD1 SNX22 DCAKD MTNR1B BMP6 UBE2L3 LTB GCGR NEUROD4 PRKACA ANKRD30A CD248 IL17A TASOR2 GP2 ABCF3 SLC2A4 HSD17B2 NUP42 ASAP2 SNX12 LTA FBN1 SULF2 CIMAP1D LYPLA1 MOB4 ARHGAP45 CYB561 HNRNPD IGFALS ATP5MC2 TMEM207 GRIK3 SCAMP1 SETDB1 PRODH2

Column: 41419_2023_5788_MOESM3_ESM.txt--Unnamed_494
Caption: on five independent GBM expression datasets for all the human TFs [33] (Supplementary Table **S2**)  Supplementary Table S2
Genes (208): NECTIN1 RPP40 PLXNA3 PTGDR RNF144B RUNX1 SIX2 LCN12 MECOM HDLBP TCEA3 SRPX2 RS1 ZSWIM8 DYNC1LI1 TECTB FIBCD1 MUC5AC UMPS KLK12 CDC42BPA MINPP1 BAALC BLTP1 CPN2 BUB3 MX2 SFMBT1 DSCAML1 ZBED2 CRYBB3 PRICKLE3 TRMT9B ASIC2 ZBTB7A LDB1 RDH16 SLC75A1 SH3GL3 SH3PXD2A TEX11 C1orf94 WDCP PYY NRIP2 KCNB2 TINAGL1 CELA3A GPBAR1 KCNH6 PAEP ARSA DDX24 CCT8 GJA8 SLIT1 THYN1 CAMK1D IQCF1 NDRG3 ALS2CL THOC5 PMEL PPP1R13L NUP160 NLRP13 BSND JARID2 MUC3A CNST ABCC1 SLCO1B1 XYLB KLK1 RHOD TES ESS2 LCMT2 DNAJC6 LMNA ICAM1 SIPA1L1 TRARG1 PGLYRP4 RXRB UBA5 AMMECR1 MLN ABCB11 TAS2R10 ANGPTL3 MORN1 PDE6A CGGBP1 AKAP8L MYOZ1 CCL13 TFAP4 NUP155 FHIP1A CAMK2N2 HOMER3 SPDEF UGDH ZNF19 ST8SIA2 NAMPT NPAS1 ATOH1 FPGT CBY2 OSBPL2 TMEM92 REX1BD NUDC BCO1 LY6D KIRREL1 MAT1A LARP4B MTHFR GLDC ENTPD6 ULK4 CT83 ADAMTSL3 ASIC3 HAAO TIMP1 KCNJ11 KRT12 EFR3B RBMXL2 CD5 CYP2A6 GPR21 POLR2G CASP10 ABHD8 WNT7B BCL2L11 CYGB PLEKHA6 ATP2B3 RUNX2 MC4R RFC5 USP45 TCHP CHDH RBM12B MAP2 NR6A1 RRM1 APOC4 HPX SLC2A11 SYDE1 MYO3A ADM2 INO80D FLNC PLXDC1 FAM186B MTMR7 TP53I3 TRIM27 FXYD3 ACTL7A USP3 KLHL23 MYOZ3 IPO13 PRDM9 SRRM4 IL22 PADI1 TNFSF18 CEL KCNH1 EIF5 SORBS2 HYAL1 CLN3 SRP54 CD36 ISLR2 GGTLC2 ZNRF4 MYH8 SAMD4B SERPINB7 NPPB BPIFA1 PRX SLC43A1 ITPK1 PGAP6 SLC6A7 RBMS1 GABARAP TINCR PER1 RYR2 NME8 ZNF213 SNX4 SLC22A1

Column: 41419_2023_5788_MOESM3_ESM.txt--Unnamed_495
Caption: on five independent GBM expression datasets for all the human TFs [33] (Supplementary Table **S2**)  Supplementary Table S2
Genes (210): COMT ZCCHC4 ZNF221 CDC50A NICN1 C2CD4B STEAP1 SEC14L2 ESR2 CCNP RALGPS1 THUMPD1 PRKACG TNFSF8 TRPV3 TSPAN13 TREML2 NLRP8 ORC4 GPC4 NAT1 INTS15 CCL19 DISP3 TRIAP1 PLAC8 KLF15 MYO19 FAXC CHPF2 INTS1 PML ACOT11 GTPBP1 MYL4 RBM26 REPS2 HOOK1 CCDC40 CHCHD10 RHOD MMP26 PELI2 TEX28 UPK1A SLC25A37 RNPS1 CDON MAP2K7 SIK2 SLC25A22 ZNF23 PTGER3 RAB40C FDX1 MAN2B1 TSGA13 H2AX ZFYVE28 GNA13 INPP4A RHBG CXCL17 FAM178B NRL WTAP EIF3H ADAD1 INSL6 INTS4 TOP3A AKAP6 ADTRP FGF1 ARID2 CHRD HRC ISM1 MCF2 IKZF1 PRG2 PTCH2 COL11A2 CHAD WBP1L DNAAF1 DECR1 TMPRSS4 SACK1A SEC14L5 DYNLT2 MALT1 MB FSCB TNPO2 EPS15L1 ZBTB7B TYMP SRPX2 HBEGF SYCP1 CYP2U1 RABGGTB PDILT BICC1 PTGER4 GFRA2 CACNA1S RIPK4 DBP OR10H2 AMBRA1 FUT9 HLA-C CHRNA2 ZFAT BMP1 FZD8 CIDEA RAB17 SLAMF1 TSPAN4 PPP1R2C CBLL2 SMARCC2 SEC24B GGA1 CPNE7 CD300C PUM2 CIMAP1A WNT10B PRKX SYNDIG1 NPHS1 GNB1 RABL6 MYO1E TMEM63B GET3 SLC10A1 IL2RG KRTAP7-1 ROS1 NOP56 CUL7 SLC16A11 TESPA1 CNMD HS3ST1 FCER2 CDH5 DDX25 CACNA1I PRSS54 POLN MBD4 AGPAT1 EXOC7 TMPRSS2 RPIA SFTPC ZFHX2 PCBP3 HAO1 KISS1 CASS4 ARHGEF18 TPSG1 TNFAIP6 C9orf50 CCDC85A MYL1 GPR135 USP11 S100A7 MYH9 PRB1 EPHA10 CYP1A2 ENTPD2 KRIT1 DLGAP1 SLC9A2 DHH PDE6G OR10H1 MED24 LRP6 GPR143 AGR2 HCN4 RFC3 DENND3 RPA1 CACNB1 COQ5 SLC45A2 STK32C ANK1 SLC23A2 STAT2 CFAP47 CYTH1 RNF121 OR10C1 KRT31 PPP4R1 CCDC92 PRDM6

Column: 41419_2023_5788_MOESM3_ESM.txt--Unnamed_496
Caption: on five independent GBM expression datasets for all the human TFs [33] (Supplementary Table **S2**)  Supplementary Table S2
Genes (213): SLC6A13 TRIP12 IL32 CHRNA4 RHBDL1 IL16 GFOD1 SLX4 ABCC11 BCORL1 SLC39A10 KRT17 MYOF RANBP3 USP29 RRP12 AFF3 SPDEF MTHFD2L OPRD1 ZNF500 ETV7 GUCY2D ATP5F1D DGKE HLCS FASN CDC42BPA SAMD4A PSCA ICOSLG LTBP4 TULP4 HROB CD79B COPS2 IL17C FAM149B1 GOLPH3 BAZ1A MAP3K6 CALML3 TNFRSF1A ANKRD34A ZNF286A SLC13A4 KRT31 MVK TAF1A RLBP1 IL31RA KCNJ11 SLC6A4 UNC45A GLP1R CLK2 S100A13 PARD6B L3MBTL1 NTF3 VPS54 ACY1 GPR6 FEZ1 ARID3A SPPL2C HOXA2 LMF2 RAMP2 S100A4 TG PI4K2A HMGN4 RARG P2RX3 AMER3 CYLD PKNOX2 ANPEP CD5L DLK1 ZNF296 LSM1 SGCD YTHDF2 PDX1 TNP2 ZBTB43 SYT12 CA7 C1orf115 ATP6V0C NTNG2 MARF1 KRTAP11-1 EPM2AIP1 LYPLA1 CYTIP TRAPPC12 KREMEN2 EDN2 PIGC TMEM217 P2RY4 PAX4 GRIP1 COL4A3 DOCK9 PPME1 MBD2 MTCL2 ARMH3 SLC38A7 GNA15 IRGQ CCNT2 MAP3K3 SFPQ PTPN6 NOX1 TMEM63A CACNG8 SLC17A4 MS4A1 FUT1 BPIFA1 RGS12 PPY POFUT2 ZBTB18 MLLT3 FAM110A RALGAPA1 TYROBP PRKCE NUCB2 ZBTB44 NLGN2 SHOX2 RIPK4 KIR3DL3 STAC CA6 CMTM7 DIABLO UTRN TSPEAR BSND CALD1 PYHIN1 NEUROD4 EFEMP2 SP3 SLC9A3 STX19 MYL3 ADGRV1 ZSCAN21 ADAMTS13 KLK7 SOCS1 GRHL1 CHRM4 C11orf52 NTSR1 CRCT1 HSD17B2 ATOSB TMC5 TSSK3 TNK1 PPIH CALHM3 MVD SLC28A3 EFHD1 DAPL1 NDST4 IQCF2 SLC37A4 FAM124B MYO1E SLC10A2 HSPA13 PSME3IP1 GLYR1 KLK3 DNAJB12 PWWP2A KCTD15 MSR1 TMEM175 RAX RAD51AP1 ITIH3 ATP12A LGALS14 KANSL3 GALR2 SRC COA7 PLA2G2D ISG20 CCT6B GLE1 CBLL2 HTR4 MS4A4A LECT2 SF3A3 SEMA4C NECTIN1 TRIM54

Column: 41419_2023_5788_MOESM3_ESM.txt--Unnamed_497
Caption: on five independent GBM expression datasets for all the human TFs [33] (Supplementary Table **S2**)  Supplementary Table S2
Genes (210): DAO HTR1D PIGO KRT74 COX11 CCDC92 RET PHACTR1 OTUD5 BAZ2A SPIB CPLANE2 RBP2 TTBK1 HTR3C ARFGAP2 GPR27 SLC6A3 RUNX1 TRIM3 TPM4 PDE4DIP LEO1 ABAT SS18L1 CNGA4 RHAG KLK1 SAT1 BCL2 SP100 SCN5A PTCH1 DCLRE1B PTPRC UCK1 MTMR4 SLC13A2 DHX8 DENND2D SLIT3 SNX7 NHERF4 PGLYRP1 DDC PHKA2 OSBPL9 SF3B2 SLITRK4 KCNC3 PGLYRP4 OR10H1 KDM6B NAB2 PLD3 USP49 BAHCC1 PTX3 MRPL17 UBE2J1 CCN5 CIMAP2 RNASE3 S100A7A SIX2 PRRC2C AFDN SNX29 SOAT2 TPSAB1 EDA CCND2 SPATA32 H1-3 ZNF43 PADI3 FOXP3 AKAP8 KRTAP4-1 REG3A PRRX1 ELMO1 GGA1 TFAP4 IL13 MYO9B KRTAP4-6 KRT1 JRKL ARHGEF16 SPTB SCGB3A1 UCN3 NXPE4 IFT56 CARD10 DLG5 CPQ SIRPA IGFBP3 TNMD ELF4 DNASE1 KAZALD1 DCTD MTMR8 ITGB5 VAPA DPY19L4 LGALS13 PDZRN4 MYO15A BRDT B4GALNT3 GATAD2B ASB3 MBL2 DLGAP1 GLP1R GP2 IQSEC1 KANK1 EMILIN1 HCN2 EXOSC2 PTPRU H2BC12 NAGA SERPINB3 PXMP4 KLHL20 GLRA3 XDH OPALIN PRKACG MYH10 AGRN TBC1D30 PVRIG ERAP1 SLTM SKIC3 SF3B6 NAA40 CACNA1I PDIA4 ESCO1 ZBTB12 LHX4 LIG3 NXPH3 RRBP1 SNRPB2 PLA2G12B KRT81 PDIA3 ATP10A MOV10 HOXB1 ZIC5 SH3TC1 SLC1A7 CIB2 BICD1 CACNG6 ATP8B3 ATOSA PDE6A ESRP2 KIAA0408 PDIA2 PLEKHO2 HERC1 KIAA0319 IQCF5 MC2R ESR2 IL21R STMN1 ADAMTSL2 CHIA LOXL1 PDE4A SMAD6 PSCA FOXP4 PUM3 ARID5A ADCY9 CNNM2 CCL7 MTMR12 ACTL7A GPR135 PCNX1 SPMAP1 P2RX2 ZNF215 CTNNA3 HTR1B SYNGR4 STX16 CACNA1A SLCO6A1 SMC2 LAMC3 CEACAM6 FUT6 TGM4 G3BP1

Column: 41419_2023_5788_MOESM3_ESM.txt--Unnamed_498
Caption: on five independent GBM expression datasets for all the human TFs [33] (Supplementary Table **S2**)  Supplementary Table S2
Genes (216): AADAT NENF KCNA7 TRAF5 ADM2 OPRL1 STPG4 NDUFB7 NOX1 RBP3 MR1 ELK3 GIPC3 CYP2E1 SCAP SMAD6 MC4R FAM184A MAPK8IP3 PPP4R4 FKBP15 SPINK7 MYL9 HTR4 CEP152 NR3C1 RTP3 MKRN2 CARD14 CRLF3 IL36RN MEP1A PDE6A ZNF764 CFAP74 NOG RAP2A KRT9 KRT82 APOBEC3F STAP2 PGLYRP1 SYNCRIP MROH2B MYO1A STK10 PRSS27 MAP3K10 PPP3CC PDIA5 SLC4A7 FAM234B CD34 RHO BDKRB1 CLDND2 RAPGEF6 VIT KCNQ1 LY6D GUSB CREB3L1 CHRNA4 SPHKAP CIMAP1B TCL1A CD44 KCNC3 SAP130 GIGYF1 BLOC1S1 PSD GRK2 UBE2D2 GNL3 CCDC116 HMGB3 MRPS23 SLC35A3 IRGQ CLEC3A GALP SVOP GBX1 EDA2R DEFA4 MYORG SLC6A5 TPO NXPH4 TAF6L ATP9A HOXB8 RHBG VRK3 ARMC5 RSU1 SLC13A2 ADAMTS13 GRM1 CUZD1 TMPRSS11D AGFG2 CYP2C18 SLC45A2 SPMIP9 CA5A ETV1 CXCL16 RBMS2 ALOXE3 TONSL RPS6KA6 SMPDL3B CLEC4D RENBP GCNT3 PROZ HPS1 DNAH3 ZNF74 MUC3B TANC2 TTC3 HTR3A TPST1 CCN4 FADS1 PPP1R7 PDE6G TWSG1 HES7 P2RX6 TUBD1 PIANP EVC RECQL5 RIMS3 MRNIP ATOH1 GRIN1 CYP19A1 TGM1 H2BC17 IRF5 SEC61G CP PRLR NAGA ZNF335 TCF20 ZNF646 CHRNB2 PLAAT2 ZNF221 NCF2 PSD3 EXOSC2 USP34 DEFB118 SLC22A2 FUBP1 MXRA8 PLIN1 PGAP1 SNRK GMEB2 MTMR4 RXRG MED24 TMPRSS2 ZNF213 RARB KAZALD1 PTPRH FLT3 CACNA1E PHYHIPL RRAS2 SLC22A1 MDGA1 INSM2 BAIAP2L2 ADGRB1 NFXL1 ZIC3 PDPR GPR61 OTUB1 CER1 CHRM5 CDHR1 AMBN CCNA2 UPB1 PON1 RPP40 MYOC YBEY LRRC1 SLC17A9 FZD2 ADCY1 KLHL1 CD200 SBNO2 HS3ST5 BCAR3 SPRYD7 HLA-E ZNF324B DBF4 PLPPR4 LGALS14 GLB1 EIF5B

Column: 41419_2023_5788_MOESM3_ESM.txt--Unnamed_499
Caption: on five independent GBM expression datasets for all the human TFs [33] (Supplementary Table **S2**)  Supplementary Table S2
Genes (209): ACP4 RRP12 CREB3L3 LARP7 NRAS PDZD2 FN3K DDX39A SMCP ICAM2 TBL1X TRIP6 MTMR8 DNAH9 SCUBE1 ADISSP DEPDC1 NENF EVPL GALK2 TBC1D31 LMF2 IPPK SULT2A1 NCF4 MLANA GLIPR1 NCR3 SPON2 SV2B PRG2 HPD WNT11 RGS1 SACS TUBD1 TMPRSS2 HBQ1 SNTB1 TNNI3 ARPC2 DIAPH1 ZNF410 DNAH3 PPIA CACNA1D HTR6 PON3 TMEM138 MTMR6 JSRP1 UPK1B KIAA1614 SOX14 SCAMP4 WIZ GPR12 P3H3 CASQ1 ATP5MK KCNJ5 LIN54 FBXL18 GRM2 PIWIL2 NYX GNAO1 PPARA CACNA1E TBC1D2B MYG1 MTNAP1 PML PYCARD PLG EIF3B FZD9 HLA-F TRPA1 BFSP1 RBPJL KCNC2 TRIM2 GLP1R GGNBP2 POU5F2 BEX4 ZNF85 TCAP XDH CYP4A11 BACE2 HBE1 FKBP7 QKI KDM6A LHX3 PFKFB4 GIGYF2 PAFAH1B1 ACAP1 MAP3K7 STK11IP KRT82 LHFPL5 KRT74 NF2 POFUT2 TEKTL1 SERPINA10 CCT8L2 SHLD2 HMGXB3 TFDP3 SERPINB4 GBA3 TIRAP CUEDC1 SV2A JPH3 SMPD2 CDH17 ATN1 SPX LRRTM4 HNRNPH1 GRB14 SRRM2 DIS3 CYLC2 SLC7A4 ZNF467 TM4SF20 RTL6 ASS1 TRIM48 COL1A1 CTIF SCNN1A STAB2 KCNA10 C15orf62 HTRA3 TOX SERPINB10 DNAH17 PLEKHF1 MYOD1 RUNX1T1 FN1 MIXL1 FBXW7 TBC1D22B SYT8 ADGRD2 SPEM2 CRTC1 ASB2 HCN3 SLC22A11 OAZ2 TACSTD2 DCTN5 CSF3 KDM1A COX6B2 HNRNPD OR3A3 COL5A3 EXOC3L2 SQOR P2RX7 RNF7 RHAG THBD RETNLB PRRG4 PDPK1 CHCHD3 LUZP4 GPR27 LGALS4 RNF186 ACTL10 PDE3B GRM1 ZP2 ARL10 CXCR5 HMGN1 PICALM ANO9 KRT85 DTD1 EIF1 CAB39L SIT1 RORC CDX2 SPTBN4 IGL ADAM17 PROSER1 SLC22A8 ALAS2 ZNF711 MPP2 PRRX2 EPS15

Column: 41419_2023_5788_MOESM3_ESM.txt--Unnamed_500
Caption: on five independent GBM expression datasets for all the human TFs [33] (Supplementary Table **S2**)  Supplementary Table S2
Genes (218): KRTAP1-5 TUBE1 CACNG4 CDC6 SLITRK2 PSMF1 NARF MLXIPL TBX4 HOXB9 MRTFA NPLOC4 ABCA2 GNB1L ERVW-1 SIRPD TIMP2 PLOD3 ETHE1 PLCB1 SDR39U1 SURF2 CD48 MZT1 ABHD6 SLCO5A1 A4GALT NECTIN1 ARVCF STRIP1 ALS2CL SLC49A3 CYGB AQP5 MED27 PRRT1 MYLK3 PCDHAC1 ITGA7 ARMC7 TRIM3 PSORS1C2 PTDSS2 PRX TMEM25 GPA33 SLC17A4 TTC4 DLGAP2 C1orf105 IGFALS NCOR1 ENTPD4 USH1G P2RY11 NPR1 BAZ1A CYTH1 FCGR2A ESRRB CD164 KISS1 IFNL1 PDPN IL36A HTR7 SLC22A13 TNP2 TRIM55 ASRGL1 MSS51 ARFGEF2 PWP1 BABAM2 GPR31 VPS53 SMPDL3B FRMD4A BRF1 C2CD2L FNDC8 SYNDIG1L B3GNT2 CCL22 NCR2 SLC6A2 POLD1 MMP7 KNG1 ZNF335 CC2D1A EPHA5 B3GNT4 TMEM174 NEUROG2 PNMA2 PRB3 ANKRD12 JADE3 POFUT2 SLC22A14 FCER2 SIGLEC8 VWA7 SLC25A42 MS4A15 ADAM7 CASR CLCN4 ING2 MEIOB C17orf78 CPVL ING5 HUS1 PARVB PHF3 HNRNPA1 QTGAL LCMT2 MYH13 TNR LSM8 PRM1 P2RX6 ZNF174 ZNF74 NFKB1 DMBT1 PZP SLC22A2 OSGIN2 PRSS22 AMHR2 F2 SH3TC1 TCHH CYBA FAM217A LGR5 ANAPC13 TSPAN1 CNGB3 ECM1 MYO1C NPTXR SLAMF7 BPIFA1 RHO CTSB HOXB3 OTUB1 WNT10A PER2 TEX10 VEGFA SCYL2 UBE2I UPB1 MAP3K12 KRT31 CYRIB UBN2 TFCP2L1 EIF4E2 AGXT HTR1E VMO1 UPK1B EHD3 MAGOH SCNN1A CYP4F12 GP6 UACA ZNF710 ONECUT2 DGKD SRGAP3 DTX3 ZNF805 DDAH1 MYOZ1 TBKBP1 SCAF11 CD36 HP1BP3 VWA5B2 IGF2BP1 TEKTL1 RSPH6A NCBP1 HNRNPD AMDHD2 TTC22 APOA2 PAAF1 SPIRE2 GCNA CCDC9 LTB POT1 HEXB TMEM132C PBX1 AASDH TP63 RDH16 FZD9 SFTPB CNN1 FAM89B RAVER2 HPSE2 ARID5B LIPH PRSS1 WFDC9

Column: 41419_2023_5788_MOESM3_ESM.txt--Unnamed_501
Caption: on five independent GBM expression datasets for all the human TFs [33] (Supplementary Table **S2**)  Supplementary Table S2
Genes (211): CCDC82 DLG5 UCN2 TUBA4B C2CD4C RAB27A CAPZA1 ZNF629 NPRL3 TEX13A FRS2 POMC ERCC2 CALD1 USP3 SLA2 NHLH2 MBOAT7 BTBD9 TXN ARNT2 TEX11 SAG BCLAF1 ENC1 WIPF1 MCCC2 DGAT2 FETUB PAX5 PLXND1 TWIST1 NAPSA SLC26A3 SPMAP2 P2RY2 IAPP DHRS7 MTAP DHODH RFPL3 NRAP ARPC2 EVC FUT2 TP73 AMDHD2 ANXA9 ZSWIM9 PTPN23 TNK1 SLC5A7 KIR2DL4 CEP164 PRX GRAMD2A SYT13 ZP4 SLC24A3 SPAG8 C19orf47 PFKL RAB11FIP4 FAM168B CRCP HYDIN ZBTB21 PRSS55 VWA7 PTPN5 NUP85 NECTIN1 LRRC43 CERCAM TTC3 HUNK MYOZ2 CAVIN3 TMEM169 PDIA2 SHD WTAP TMEM225 PTEN B3GALT5 HUS1B APBB2 KIAA0040 KCNH6 CALCA UNC13C ASAP3 FOLR3 CNTNAP2 MROH2B QTGAL CSF1 TMPRSS15 ADORA1 ABCD1 AMMECR1 CST2 LAMA1 ANG PRDM14 ARMCX1 ADCY9 EMP3 SSB B4GALNT3 CBARP GHRHR RAPGEFL1 SLC22A8 GUCA1B RAD54L HRC TNFRSF18 SFTA2 CTAG2 ZNF202 DET1 LAMTOR3 INHBB ANKLE1 RASSF7 TIPRL SLC5A5 RABL6 TSPAN32 SUV39H1 TBC1D22A PCK2 NEK4 CACNB4 NKX2-8 PKDREJ OPRK1 SFTPC ADAMTS17 PDCD2 ABHD17B PLA2G4A CYP4A11 CDC42BPA ATG13 DMRTA1 FUT6 LAMA2 MXI1 BEST4 ICAM3 KLHL22 RUNX2 POU6F1 PRRG2 FERD3L TMPRSS11D LGALS2 IQSEC3 CPSF3 EME1 SMARCA4 ATP8A2 GPT SRSF4 DOK7 RDH5 UGT1A6 TMEM102 ZBED3 HNF4A SCHIP1 MYH14 CRACR2A MPIG6B HSD17B2 CYB561D2 SMPD2 FKBP6 VPS72 ZNF85 MLNR MFNG KCNA5 NNMT MRPS10 KIF18B AKAP8L CACNG5 ZFP30 CCDC91 IHH SGSM2 LHX3 SLC1A6 MYLK3 ARHGAP9 GRM4 LAMC2 SNCG TRA SGSH RANBP6 CCNP CD1C PML RNF39 CTNND2 JPH4 NPR2

Column: 41419_2023_5788_MOESM3_ESM.txt--Unnamed_502
Caption: on five independent GBM expression datasets for all the human TFs [33] (Supplementary Table **S2**)  Supplementary Table S2
Genes (207): GPR21 POLR2K RXFP3 TACC2 LIFR LMF2 NCR1 RECQL4 ELSPBP1 ZBTB7C LEP IL2 CARMIL3 HDAC6 KRTAP8-1 PI4KA PRR3 C9orf78 MAGI2 DUSP26 PACS1 ANKRD24 LUC7L3 TAS2R1 TSACC F2 SGO2 SERPINB4 CDA AJAP1 ANKRD6 ASCC2 ELP3 RPL3L ADD1 NADK PSORS1C1 IL4R ADAMTS2 KCNJ1 SIRPG CTDSPL CHMP1A KRT81 AKAP13 MGRN1 LOX LCN2 HAND1 AP3S2 GLMN RAC2 INTS2 MME THOC1 SIRPB1 IRAK1 COQ7 PRL PIGC PCDHGC3 CBFB NFKB2 LMF1 SERF2 CASR MPV17L ACTRT2 ALMS1 APH1A LHX4 OR10H3 CPZ FGF5 FGF6 PARP6 TMCC2 RNASE4 ZSWIM8 TTC22 EFR3B OBP2A DDX11 SYNGAP1 GPX2 TRMT1 NOG NPM1 UBR5 KCNMB1 SPDEF FOSB PNMA3 ADCY10 ELOC LPAR3 TCEAL9 PCGF2 PRPF40A DCBLD2 ANKRD1 SMC4 SLC34A1 SUFU PYY CD164 KIR3DL3 TNP2 IGL KIAA0408 ZNF143 MAB21L4 RAB17 APC USP33 EIF2S1 SUCLG1 ZNF771 CCL11 PCOLCE KRT73 NR6A1 HMGXB3 ARFGAP2 KCND3 MAP2K2 HSD3B2 HUWE1 KLK4 SLC6A13 SLC6A2 SPATA31H1 NTN3 FAXC CD63 KRIT1 IL37 PTGIR EVPL TMEM143 ADAM30 LPIN3 SOD3 NXPE4 TUT1 CKAP5 SLC28A1 APLP2 RAD51 MYOM3 PRSS22 ARHGEF11 PTBP1 RNF212 CACNA2D3 UPP1 ARL4C BDKRB1 CPA1 AGTRAP WNT5B OR5I1 KMT5C CELF3 OPN4 BAAT NDRG3 ACSL5 LECT2 TBPL1 GJA10 MADCAM1 ABO CYYR1 TRHR OR7A10 SGCA GPR68 DIRAS3 PLK3 POLG CNGB3 CXCL9 AGAP2 KBTBD11 RBMX2 CCL13 LILRA5 IL1RAP CD44 RHO DOCK6 LRRC59 SMTNL1 HDHD5 ADCY1 CAMK2B SLC4A5 CDKN2B RPS6KA6 DNPEP RSPO3 GCGR MASP2 PRM3 PRDM11 MTHFR

Column: 41419_2023_5788_MOESM3_ESM.txt--Unnamed_503
Caption: on five independent GBM expression datasets for all the human TFs [33] (Supplementary Table **S2**)  Supplementary Table S2
Genes (207): RPS6KA5 EVI5L ITM2A SCGB3A1 ASB12 DOLPP1 MRPS2 CNOT3 AP3B2 GALNT16 GDPD1 BTF3 ADAMTS10 ZNF506 CDK2AP2 WNT6 C1QA TM6SF2 SPACA1 RPL7 CABP1 NRIP2 LRRC15 NECTIN1 SLC6A14 SLC6A4 CD79A C2CD4C EMSY ISG20 CD74 TBL1Y CDS1 RHOV HLA-G ST6GALNAC5 MYH14 ECEL1 CCNE2 PCARE CLGN RDH16 TRAPPC8 KMT5C ADRA2B ACTR6 SLC6A2 TTR DERA GLE1 WDR76 BARHL1 FSCN3 TM4SF18 HKDC1 IL25 TBXA2R CCT8 IGFN1 TMEM151B GPR137C GPX8 TOMM20 LIM2 CDC37 SKA2 MS4A12 SPATC1 ZAR1 PCDH10 QSOX2 MPL HSPA4 NFYB IL17C VPS35L SPN TRIM48 RAB7A TOM1L2 CNBD2 AGPAT3 REV1 ITGB4 USP15 SGSH MRTO4 NTRK1 COPZ2 FRMPD1 ACTN1 GGA2 TBX10 WWP2 FCAR NUP205 ALDH1A2 NCOR2 NCR2 S1PR5 GJD4 NSMAF RBM39 EPB41L4B FADS3 PNPLA4 SLC5A7 MAML2 FERD3L NTNG2 RCN3 PHEX ZNF219 KLK13 MIS12 RASGEF1C SLC5A2 GNAI3 SASS6 DNAJC11 PERM1 KLK10 AP1M2 ROPN1 DUSP26 ZNF710 FOXA2 SPAG7 DMRTB1 PFN2 HTR6 CPA2 PDE4A GOLGA1 ADK LAMC2 KRTAP11-1 P2RX4 PRICKLE3 ADM2 HOMER3 HAAO PIGF PLK4 TMPO CASP10 ITPK1 ETNK1 S100A5 ADAM20 IQSEC1 LSM5 KCNK13 CCL13 TMEM165 ADGRD2 ZCCHC14 NOAZFP HUWE1 CCL24 LPIN3 LTA PCDH9 ALPL PSG3 CDK8 ABCG5 MAPK15 TMEM95 RAB27B LAMB1 LINGO1 PSMA1 CD151 SLC5A1 MAPK11 TRPC5 UPK2 PTGER3 MS4A15 NISCH CRNN SKP2 ELOA2 TBC1D22A OR12D2 CCNJL DNAH9 ANKRD34A MKRN3 CDX1 NKAIN3 SLC28A3 LDB3 FFAR3 RGR SRP19 PPP1R14B CA5B MMP11 MVK SPATA3 SPAM1 ZBP1 MICB SLC17A3 SCPEP1

Column: 41419_2023_5788_MOESM3_ESM.txt--Unnamed_504
Caption: on five independent GBM expression datasets for all the human TFs [33] (Supplementary Table **S2**)  Supplementary Table S2
Genes (212): ASB14 KCNJ13 IDH1 GLT8D1 MIB1 CYLC2 CD48 FGF4 ZNF14 DAPK1 FAM171A2 SERPINF1 RAC3 KCNH6 FAM151A HPX SPIN3 RGS1 CDH5 SWAP70 PTGDR2 CHRNA2 MAFF LAMA5 FOXB1 SULT2B1 ZDHHC22 POLL ORC2 KLK15 CABP2 CDV3 FATE1 RASSF1 SPTB MYT1 SGCD RNASE1 CCL18 BET1L COG2 ADAM20 SERPINB13 SCAPER JARID2 CACNA1G PDE8A NEFH WAS FERD3L ZNF384 SQSTM1 FUT7 GABRB2 RASGRF1 MYOF RAB8A MT1G PPP1R12B TRPM4 PPP1R37 TAF7L LPAR4 MINPP1 ECHDC2 MTARC1 TRIM5 COL4A2 TNPO2 NYX CACNA1I ZBTB24 LGALS2 B3GNT4 SEMA7A TRPM3 USP47 FAM178B CTTNBP2NL MYO1F GDAP1L1 ARID2 HLA-B FRRS1L IKBKG ACTB EXOSC8 RBMXL2 AP1G2 UBE2D3 GRB7 RHOF MACF1 SLC67A1 ACAP1 HBP1 FTHL17 ZNF529 G3BP1 COQ8B CFAP157 SSTR5 GNRH2 CLTA TIMELESS CARD11 ZSCAN10 TFRC TMCC3 EPPIN FN3K PTGER3 SMAP1 CFAP298 ODF1 PLCB4 NCR1 GID4 CST2 PRKDC PPP1R14D SPDEF FRMPD1 CYP11B2 FBH1 CAMK2G TRIM67 MS4A12 QTMAN KLHL24 KDF1 ATAD1 ADAT3 ATP5ME GABRQ YWHAE TAPBP PIK3C3 U2AF2 MS4A15 ELAVL1 PKLR LHX3 KEL KCTD20 LRTM2 COL15A1 NDUFV2 HPS1 LIMD2 CHP2 DDX49 SOFU1 SLC6A13 CEACAM3 SPMAP2 ADCY9 SARDH TTLL3 DMPK STMN4 CARD19 SPRN ATP1A4 TNNI3 SLC22A6 HSPB3 ZNF282 YBX2 CACNA2D2 CCDC62 HIF3A OR7C1 MIER2 PDYN MYL6B RFLNA PURG FCER2 PAK5 EPHA10 MYH8 CLDN17 SLC29A3 ABCC8 CABP4 TRIP11 H4C13 SCN4A CFAP74 CFAP95 SLC1A6 KATNA1 IDUA NCR3 CRCP SS18 GFRA4 ABO CHMP1A MRPL39 MAPK3 TTC38 KLRD1 LYZL4 DUOXA2 SLC6A4 SUSD6 SYT1 SLC4A9 TYK2 SHH

Column: 41419_2023_5788_MOESM3_ESM.txt--Unnamed_505
Caption: on five independent GBM expression datasets for all the human TFs [33] (Supplementary Table **S2**)  Supplementary Table S2
Genes (202): NOL12 SBF2 SIGLEC12 LDAF1 ZNF710 SIGLEC8 BIRC3 NCOR2 GFRA4 CALB2 MAB21L3 SLC2A4 GNL3L CFAP70 GP2 RAG1 ALDOB HDC TSSK3 CD40 RAPSN TAF1D SARDH TMEM161A ACTL7A AP5M1 TMED9 CDH11 OXT NLRP9 PELI2 FOXC2 GRID2 UMPS TRIM2 NAA11 SSX1 NOS1 NDST4 SPATA46 CBY2 RAX2 PRKD3 ADGRV1 MS4A5 HACD3 ATOH8 OTOF SYT12 AEN HNRNPUL2 ZNF200 OR1E1 PGLYRP4 POLR2H HDAC10 GFOD1 KCNK2 CRYZ NUP50 SATB1 RIMS2 UBE3C ZBTB43 NECTIN1 ALG3 COL10A1 TRAPPC11 CIB3 RNF186 CCN5 RNF43 RECQL5 HCRTR1 ACTN3 RGS14 KRT33B BLTP3A RIPOR2 FCHSD2 APOA5 COL4A2 LDLR SLC4A1 ORAI2 AAK1 PDLIM7 PTH1R SLC4A9 RUNX3 SHANK2 MAP3K4 RPS10 CALN1 SLC11A1 PTGES2 TMEM207 HFE DNTT N4BP2L2 RHOF BCL3 PIGW JADE3 EGR4 MMP19 ADA2 GRIN1 RTL8C PSMD5 ATP6V1E1 CHRND HAUS2 IL25 PAX5 SLC9A7 DIS3 MUC3A KIAA1755 PDX1 ABCC10 INSM2 SLC6A5 CD151 TCF3 CHKA HUS1 DGCR8 PLEKHH1 KCNQ1 GPC5 SLC11A2 NELL2 GPR35 ARPC3 SLC22A8 CETN1 POLR2B SRD5A2 ACRBP NCAM1 CCDC15 MPL AMN UBR4 FIBCD1 SLC9A2 SCGB2A2 BCAM CASP9 CD79B G0S2 MRAP LALBA SPIB LIPC ACTA2 GABRG2 CCL19 ZNF106 TSPOAP1 C1RL LGALS1 ZSCAN21 SLC22A2 SLC25A41 PCDHGC5 CNPY4 CCDC87 APEX2 MLLT10 FAM89B SLC6A20 KLK4 CFAP74 SNRPG TPSAB1 ACE2 KLK2 PEX5 CHIA IKZF2 MYO9B DNAAF8 FRMD4A MBIP ATP6V0A2 OASL DRD2 DCPH1 HRC TARS1 RFNG ZYX CDKL2 DHDH UNG PLA2G3 PHF20 SIM1 PRKCA TNFRSF13C

Column: 41419_2023_5788_MOESM3_ESM.txt--Unnamed_506
Caption: on five independent GBM expression datasets for all the human TFs [33] (Supplementary Table **S2**)  Supplementary Table S2
Genes (197): TAGLN2 FCAR POU6F1 GALNT8 DCT IL17RE RPS6KL1 INO80D PRIM1 SMG8 VGLL3 TTC13 ZNF44 ST14 FGF23 ATP5MC2 VWA5B2 KLF15 SLC5A4 SLC7A4 SNRNP25 RBP3 GABRA3 TAL1 SYT8 CAMK2B HSPA12B SCG3 P2RY11 METTL13 SMR3B CNTFR KRT8 CORO1B HSF1 SIM2 SPART TUB PLCD4 ATP2C1 POU3F1 PDK2 SNX3 CDH11 SCN8A MAP2 SLC6A4 DHRS7 EPB41 DNAJC5G PROM1 TPM1 NENF NANOS3 FBLN1 CAPG SF3B2 RAD17 RGR MPZ LLGL1 SLC2A5 ZHX2 SLC28A3 NCR1 GRK4 BCAM PIEZO1 GZMH DOLPP1 LDB3 PABPC4L VEGFA NEUROD1 RNASE6 LHX6 CEP57 SLC8A1 PLEKHH3 TIMM17A CYP4A11 RBPJL LIMK2 DOCK9 ARFGAP1 GPATCH8 SPRING1 SERPINA9 TNS4 GIP TFCP2 PHKA2 PEPD NXPE4 PKLR ROGDI DEFB118 ATP6V1A ABCA4 LPP CSH2 SAMSN1 SPATA31H1 CILP FAM222A TNFRSF10D ACAP1 POU1F1 PPM1H GDAP1 TMBIM1 PSMC3IP RBP5 ELF5 LZTS1 TMCO1 ASGR2 EPHA7 SDK2 PLA2G2D MYH10 DHX58 FGFBP1 MPO SSTR3 OTUD7B CHD9 GRIK4 CD2AP TUBGCP6 ZCCHC14 MAJIN DOT1L MORC1 NCOR2 ADRA1D FOXD2 PAM HTR1B VPS4B ADAMTS12 KRT9 TFF2 H3C11 TCEA1 AGXT TNNI1 DUOX2 CASP10 C11orf16 SIAH1 CACNG8 PANX2 ZBTB47 MYOG N4BP3 LMOD1 ZC3H3 SEMG2 GOLPH3 IHO1 RAD1 LYZL6 TMEM219 COL4A1 ACOD1 RAI1 C1orf105 NCALD TKTL1 ARHGEF15 PLAUR GMFG G3BP1 RTP3 SPN PIAS4 AGBL4 TMPRSS4 L1CAM ARFIP1 AGXT2 SNAP91 UTS2 GNG8 BBS10 OBSL1 SLC6A13 NLRP14 LAMA2 ANGEL1 NOL8 SLC44A4 EXOC7 DGKA MUC4 SCGB2A1

Column: 41419_2023_5788_MOESM3_ESM.txt--Unnamed_507
Caption: on five independent GBM expression datasets for all the human TFs [33] (Supplementary Table **S2**)  Supplementary Table S2
Genes (206): SPO11 PDGFRL LONP2 STYK1 MYO1E ABCB5 RBM19 CTSA NEU3 SPTAN1 EPHA10 CACNA1H ZNF250 PRR23E MOGS TNNI2 SPATA16 SLC22A14 KCNAB2 PPP6R3 SLC22A2 KCNE2 CBARP GFRA4 HSD17B2 SLC6A5 KATNBL1 PTOV1 YPEL1 CMKLR1 RBFOX2 CDC25C HRK RTF2 ADH5 KDM5B TP53I11 SAR1A RSPH6A CORO6 OBI1 KLK10 FAM163A MVB12B NAA11 GRIN1 HADHA TMEM63A WBP11 AGPAT3 PPP1R2C ACTN4 MRPL3 MED4 ESR1 LPO KLF14 GJD2 CHRNB3 NEUROD1 MYOM3 CHRNA2 P2RX2 TXNDC9 MIA2 EFS AVPR1A CAMKK1 IQSEC2 SLC6A2 YES1 GPR137 ZCCHC13 OR2H2 ACBD4 FAM241A ITGA8 KERA UBTF BDP1 ABHD14A PRKD3 TUBGCP5 ISM2 FZD9 PIP5K1C LTA SH3BGRL2 UPK2 NCBP2 SLC17A2 OR10H3 SFTPC DGCR8 SLC38A10 SYT15 HTR1D RAB33A FMNL2 FNDC8 EXOC3L2 IQSEC3 SLC43A3 LUZP4 SLC8A2 GRK6 POFUT2 PXDN CDK5RAP1 NGFR RRAS H1-8 SHC2 SSX1 GDPD5 ALDH3B2 PFKFB3 MAB21L2 AGAP1 PSG5 SMC5 FIBCD1 GBE1 KRT12 BARHL1 TULP2 MAGEC2 REEP4 MRPL50 PROCR CFAP410 HNF4A RET PLEKHH1 MAGEF1 CAND1 GINS1 NXPE3 PAX9 TMEM25 YTHDF2 TMED5 H4C13 RTEL1 TNNC2 BRF1 CAVIN1 PLAAT2 NPHP4 ATP5MC2 TK2 CNOT8 ZNF200 TBX21 UTP14C SNCG FSD1 SLC5A1 UPK1A SCTR NCR2 PDGFB EIF3D PGAM5 RAB17 NPTX1 DYNLT3 IDH3A SLC9A3 MS4A12 SDC3 CLXN RNF14 ZNF280A RBFOX1 SCN2A FNBP1L DRC2 AK1 LILRB5 PINK1 FOXH1 APOBEC2 L1TD1 CCL17 LZTS1 ONECUT2 NUP54 HFE PLEKHO2 PLXNB2 BAIAP2 IL22 ZMIZ1 TMPRSS6 FOXL1 ZNF391 NXPE1 CHD1L CYP2F1 KAT2B CACNG7 LFNG SEC14L3 P2RX1 BBLN

Column: 41419_2023_5788_MOESM3_ESM.txt--Unnamed_508
Caption: on five independent GBM expression datasets for all the human TFs [33] (Supplementary Table **S2**)  Supplementary Table S2
Genes (203): CD4 SH3TC1 PSMA3 SYNJ2 RDH8 KCNQ4 SIRT3 INO80D MPZL1 RNASEH2B RIOK1 ZMAT4 GIP C10orf67 SPINK4 ZBTB12 SSMEM1 ZNF770 JOSD2 ZNF260 PGM5 RHO SEMA4F GGNBP2 CCNB3 PRELID3B PEX1 ABCG8 HSH2D ARHGAP31 ITGB3BP OR10H2 BRD2 FRAS1 GRM2 SDF2 ANOS1 GGCX B3GAT3 MSH4 UXT CEP170 GYPB SFRP5 LY6G6C SCRT1 TNNI1 GFPT2 MIGA2 NME8 ABCD1 NUDT11 B3GNT6 UPK2 ZBED5 RSPH9 GAS7 TNFRSF11B GBX1 ANKH TAL1 ASL SPATA16 SYTL4 KRTAP11-1 ASH1L EVX1 BTBD1 ART1 CANX SERPINA5 SGSH ABLIM2 SLC6A8 HTR3A FOXN1 TNFRSF25 WFIKKN1 TMEM225 LGALS3 BORCS6 NKX3-1 YBX1 HCFC1 CHCHD3 SPRR1A HEATR6 BRD8 DYNLT2 PAK4 KRT15 ROPN1 KIR2DL4 SLC7A4 RETN CLDN19 RARG ZNF248 CBFA2T3 CPT1A PLAUR GPT KLRC3 FOXP3 P2RX5 ACTN2 ZNF273 OR4D2 VPS16 THRA ADCY7 NEUROD4 CRIP1 EPHA3 GAL3ST3 CDH8 DMBX1 CD1E FCN1 ADRA1D BTG4 TRIM15 FTO PCDHA9 S100A4 TNNI3 FAM216A PLEKHG6 SLCO5A1 SH3GLB2 TTC13 SERPINA2 RGR YLPM1 CABIN1 CHRNB2 FRMD8 SH2D1A SRD5A2 SPATA46 LILRB3 CA6 TPSD1 PKNOX2 MEGF6 ZBTB32 DBP PYY SRGAP3 ATP2A2 KANSL1L SLC35F6 DPEP1 B3GNT3 DNAJC5B ZNF45 CLIC4 MAP7 SEMA4G TNP2 PLK3 PLCH1 SLC6A13 GDF5 NTN3 VAT1L KAT8 MEX3C UCK1 GNA11 ANTXR1 NKD1 LTK HSPB9 IGFALS SLC19A3 RRN3 PLSCR3 XYLB PPP2R5A RAP2C SMARCA2 SERPINH1 COL6A1 P4HB NOP53 PIN1 ABCE1 LRRFIP1 CDSN IGSF21 MBP LRTM2 RSPH6A CDKL1 CEACAM19 SLC12A4 SLC4A9 SLC18A2 PLEKHB2 SSX5 PANK1 CAST

Column: 41419_2023_5788_MOESM3_ESM.txt--Unnamed_509
Caption: on five independent GBM expression datasets for all the human TFs [33] (Supplementary Table **S2**)  Supplementary Table S2
Genes (203): SAV1 ZFHX2 SERHL2 CHRND EDDM3A TOX AMN ZKSCAN1 GPR27 HUWE1 GRPR RHO TSPAN7 PHLDB1 MTNR1B KLHL20 CENPO MIMS2 CD300LB B4GALNT3 PPAT SH2D1A SPRR2G THAP11 MYOM3 LIME1 DDX17 CLDN19 SMAD6 RXFP3 TNS4 GH2 WDR41 SHANK1 H1-10 AQP4 PKP4 NRGN NPAS1 GPX2 CORO1B LRP1B NOX1 NUP210 SLC67A1 COL26A1 PHEX KRT79 GSTA3 RAB3A TSPO2 MEX3D MBD3L1 S100A11 DCST2 SLIT3 CCDC120 SOS2 MUC13 ICAM1 MAPK11 FIP1L1 PHF14 CYP46A1 VPS45 GPR4 EMC7 PRLR NEURL1 GLRA2 GORASP2 CD164 KHK AQP6 IL2 ZBTB32 UBE2H IL16 HNRNPA2B1 FAM178B KRT16 ST3GAL4 AXIN2 CDHR2 TOPBP1 UBQLN3 DOC2A CELA3B STRBP RHOF LMAN1L MRGPRX4 SLC38A7 ITGB3 KRT6A KRT38 TCAP RAX SYT2 PTPRCAP SPEG AVPR2 TUSC2 TMC4 TNNT3 OR7A10 TXNDC11 MST1R ICE2 RHOT1 NYX ZC3H15 GRM4 MTMR10 TRMT61A SPAG4 TAS2R1 SPARCL1 ZFP36L1 FAM78A FOXD1 ATOH8 ESR1 CCL20 KRT78 ATAD2B COX6C TMPRSS13 IKBKE CLDN15 ARAF HDGFL1 TBXT NEUROD6 HTR3B HAS1 WIPI1 ASB10 SRPK3 ZP2 SPRR1B FOXP3 BSPRY H2AZ2 ARMCX3 DAO PPFIA2 WDR83 AMPD3 ANGPTL7 NCKAP1 NUP54 MVP SBK1 TMEM43 SLC6A2 MAPK7 IGL CTDSP1 NRIP2 IKZF3 NUP160 C6orf62 CSNK1A1 RBM4B SSTR3 FOXL1 LSM14A MCAM P2RX6 CUL7 DNAI2 G6PC2 HNF4A IGHMBP2 GSTT4 PCYOX1L SFI1 ADCY1 SH3GLB1 TPSD1 KMT2E CA3 SLC9A5 TJP2 TMEM50A PLK1 SERINC1 NCR2 SPPL2B A1CF HTR7 HAT1 TMUB1 TFPI PHF3 KRTAP19-3 ZNF14 ACAP1 DNM2 KLK12 CYB561 POU2AF2

Column: 41419_2023_5788_MOESM3_ESM.txt--Unnamed_510
Caption: on five independent GBM expression datasets for all the human TFs [33] (Supplementary Table **S2**)  Supplementary Table S2
Genes (198): GLRA3 DERA SHBG THOC5 PPP1R8 ZC3H7A CCAR2 GJA8 RHPN1 MUC3A NEDD1 IGSF10 NOP2 IVL CLDN18 CA12 C1orf210 P2RY2 RHOD OPRPN DHX40 SPATA9 ZFHX2 SMC4 PFKM SLC1A6 TRMT10C SSTR4 WDR93 CIZ1 CLEC10A NLRP9 SLC22A13 PRB3 AKAP6 YPEL5 POLR2E NECTIN1 KATNA1 IL17RC STRA6 ABCB11 ESRRB FRMD1 HTR4 CDK13 CLIP1 ANKRD33 TRAK1 C19orf44 ESRP2 TNFRSF25 ANKMY1 FAM86B1 TMEM140 BICDL1 OGA MSH3 PTCH2 ADAM20 TREX2 SRRM4 KRT13 ABCC6 COL1A1 SOX11 UBR5 SPRR2G MIF4GD ATP2B2 PDE11A UBA5 SMPDL3B SLC6A5 MUC2 SLC30A2 KLF6 SERPINA7 PAX2 PMS1 KLHL5 CSNK1D FAS SELL PRG2 FAM222A SDF4 ATP6V1H RBP5 REEP1 MEF2C NR6A1 CELA3B OPN1SW SAMD1 SPATA32 TYK2 SPATA25 ASIP ZCCHC7 TMCO1 IVD HSF4 FES ING1 SLURP1 SYT2 SLC38A11 SIGLEC7 DRD3 SMAD6 PRX KCTD5 ERRFI1 TSGA13 BCAT2 LEP DMP1 ZNF184 FCN1 PLA2G12B PRDM5 BRSK2 NTN3 PADI1 FGFR2 DSCC1 FCGR2C CORO2A ADORA1 SMC6 CYP1B1 CDC27 TMEM123 TNS1 PSRC1 JADE3 FASTKD1 NTRK1 ZNF589 NXPE1 GDF2 MED27 ADAM18 NEUROG3 ITGA2B MYH14 DSCAM FERMT1 ADISSP ULK4 KLHDC7A SERPINB9 ZNF107 CALHM2 TFAM AVP DHPS NAP1L1 MYD88 HMG20A IL32 ARID5B DOK1 NKX3-1 PFKFB2 DEFB118 GUCA2A SCO2 IL17B RNF43 SSTR3 NCKIPSD BCOR OSGIN1 ROR2 SAT1 MLANA MYL3 PRKACG NLRP7 TAAR8 KAT2B SOCS1 CYP4F12 BRF1 SERPINA2 FKBP9 C4orf17 DNAJC2 GRM1 ASPH HDAC7 CASKIN1 CLDN3 GTF2A1 DEDD2 PNMA3
